Paper: PMC4724126 (part 2 of 2)
Source: Rummagene, which extracts columns of genes from supplementary tables. Genes are given as human symbols even where the study used another organism, and not in the table's order.

Column: 12864_2016_2393_MOESM3_ESM.xlsx-Female_in_vivo_vs_serum-free-Gene_symbol
Genes (188): AASDH, ABCB1, AK7, AKAP11, AKAP9, AP1G1, AP1G2, AP1S1, APOA1, ARHGEF3, ASNS, ASZ1, AVIL, B3GNT2, B4GALNT2, BCKDHA, BEX3, BTK, BUD23, C18orf54, C1S, CA6, CATSPERG, CCDC186, CCNB1IP1, CCND2, CCND3, CD38, CD40, CDC42EP4, CELF2, CEP85, CMAS, COL12A1, CREBRF, CT47B1, CTH, CTNNBL1, CYP17A1, CYP51A1, DBNDD1, DDIT4, DDIT4L, DDX4, DEPDC1, DNAJB11, DNMT1, DPYSL3, EAF2, EIF6, ETHE1, F2RL1, FBXO3, FDFT1, FKBP4, GARNL3, GFPT2, GGCT, GNPTAB, GOT1, GTSF1, HECTD1, HHIP, HKDC1, HMGN5, HPRT1, HSPA1A, HSPB1, IL2RG, INTS4, KLF11, KLK6, KRT1, KRTCAP3, LAMA1, LAMB1, LHX8, LRP2, LUM, MAEL, MAF1, MAP1LC3B, MAP3K8, MAP7D3, MAPRE2, MARVELD2, MBD5, MDFIC, MEST, MGST1, MIA3, MID1IP1, MORC2, MT-CO1, MYBPC2, NFIL3, NID2, NUCB1, NUP205, OOEP, OSBPL3, OSER1, PARK7, PARP16, PCK2, PDIA4, PFN2, PGM2, PGRMC1, PHGDH, PIAS1, PINLYP, PLEKHO2, PLIN2, PMM1, POFUT3, PON2, PPFIBP1, PRDM1, PSAT1, PSME4, PSPH, PSTPIP2, PTGIS, PTGS2, PTPRK, PYCR1, QPCT, RAB25, RABGEF1, RAD54B, RESP18, RIDA, RMI2, RNASE1, RNF17, RNH1, S100A2, SELL, SERPINA5, SFXN4, SGK1, SH3YL1, SHLD2, SHMT2, SLC1A4, SLC1A5, SLC25A31, SLC25A35, SLC28A1, SLC30A1, SMPDL3A, SNX9, SOD1, SPSB1, SRD5A1, SRI, SRPX2, SRSF5, STAT5B, STK3, SUSD2, SYT4, TBC1D19, TCEAL8, TDP2, TENT5C, TEX12, THOC3, THOC7, TKTL1, TLN2, TM4SF1, TMEM231, TMEM62, TRIM5, TSPAN6, TTC4, TUBA3E, TUBB3, TXNIP, UBE2D4, UBE2N, WDR36, ZC3HC1, ZFAND5, ZMYM1, ZNF614

Column: 12864_2016_2393_MOESM3_ESM.xlsx-Male_in_vivo_vs_serum-Gene_symbol
Genes (1616): A2M, AAMDC, AARSD1, AASS, ABCA1, ABCA5, ABCB1, ABCB6, ABCB7, ABCB8, ABHD12, ABL2, ABLIM1, ABTB1, ACAD9, ACADS, ACBD5, ACLY, ACO1, ACO2, ACOT13, ACP5, ACSL3, ACSL6, ACTA1, ACTA2, ACTG1, ACTR2, ACTR3, ACTRT3, ADCK5, ADGRG6, ADIPOR2, ADSL, AGFG2, AGL, AGTRAP, AHCTF1, AHCY, AHCYL2, AHNAK, AHSG, AIF1L, AIFM1, AIFM2, AIMP1, AJUBA, AK2, AKAP9, AKIRIN1, AKIRIN2, ALDH4A1, ALDH5A1, ALDH6A1, ALDOC, ALG5, ALKBH1, ALS2, AMIGO2, AMOT, AMPD2, AMT, ANKMY2, ANKRD46, ANO10, ANP32E, ANXA1, ANXA11, ANXA2, ANXA3, ANXA4, ANXA6, ANXA8, AOX1, AP1G2, AP1M2, AP1S1, AP1S3, AP2A2, AP2M1, APBB3, APC, APEH, APLP2, APOM, APPL2, AQP3, ARF5, ARFRP1, ARGFX, ARHGAP18, ARHGDIA, ARHGEF16, ARID3B, ARL10, ARL14EP, ARL4D, ARL6, ARPC3, ARRB1, ARRDC1, ARRDC2, ARRDC3, ARSA, ASAH1, ASAP1, ASB8, ASF1A, ASF1B, ASH1L, ASRGL1, ASXL1, ATF7IP2, ATG101, ATG14, ATL2, ATP11C, ATP2A2, ATP2B1, ATP2C1, ATP5IF1, ATP6AP1, ATP6AP2, ATP6V0A1, ATP6V0A4, ATP6V1E1, ATP6V1H, ATP9B, ATRN, AUP1, AURKA, AVIL, AVPI1, AZIN1, B3GALNT2, B3GNT2, B3GNT8, B4GALT3, BAD, BAG2, BAG5, BAIAP2, BAMBI, BAZ1A, BCAT1, BCKDHA, BCKDHB, BDP1, BFAR, BICC1, BLVRA, BMP4, BNIP1, BNIP3, BNIP3L, BORCS5, BPGM, BRCA2, BRD2, BRIX1, BSCL2, BSG, BTG3, BTK, BUD23, BUD31, BZW1, C18orf21, C1QBP, C1orf74, C2orf76, CADM1, CALD1, CALU, CAMK2D, CAMK2G, CAP1, CAPG, CAPN1, CAPN2, CAPN5, CAPZB, CARNS1, CAST, CBLC, CBR3, CBR4, CBX5, CCDC18, CCDC34, CCDC59, CCDC68, CCDC88A, CCNA2, CCNB1, CCND2, CCNK, CCSER1, CCT8, CD151, CD19, CD320, CD38, CD46, CD47, CD59, CD63, CD9, CD99, CDC25A, CDC26, CDC37L1, CDC42EP1, CDC42EP3, CDC42SE1, CDC45, CDCA7, CDIP1, CDK2AP2, CDKN2AIP, CDKN3, CDPF1, CENATAC, CENPQ, CEP20, CEP95, CEPT1, CERS2, CETN2, CFL1, CGRRF1, CHD2, CHD4, CHEK1, CHML, CHMP3, CHP1, CHP2, CIAO1, CIAO2B, CIRBP, CITED1, CKB, CKS2, CLDN4, CLDN6, CLDN7, CLGN, CLIC1, CLIC4, CLIP1, CLN6, CLPX, CLSPN, CLYBL, CMBL, CNDP2, CNIH1, CNIH4, CNN2, CNOT9, CNTNAP1, CNTRL, COA8, COASY, COBLL1, COG3, COG4, COL1A2, COL9A2, COMMD10, COMMD7, COPG1, COPS9, COQ6, COQ7, CORO1C, CORO2A, COTL1, COX20, COX7A2, CPNE3, CPNE8, CRCP, CRIP1, CRIPT, CRISPLD2, CRTAP, CRYL1, CRYM, CRYZ, CSF1R, CSNK1G1, CSNK2A2, CSRP2, CT55, CTH, CTNNA1, CTNNAL1, CTNNB1, CTNNBL1, CTNND1, CTPS1, CTSA, CTSC, CTSL, CTSV, CTSZ, CUL2, CUL4B, CWC15, CXXC5, CYB561A3, CYB561D2, CYB5R3, CYFIP1, CYP19A1, CYP2S1, CYSTM1, DAB2, DAD1, DAG1, DAGLB, DAPK1, DAPP1, DBN1, DBNL, DCAF13, DCTN1, DCTPP1, DCUN1D5, DDB1, DDB2, DDIAS, DDIT4, DDX1, DDX21, DDX24, DDX39A, DDX46, DDX47, DDX52, DEGS1, DEGS2, DELE1, DENND1C, DENND5B, DENR, DGKA, DHRS11, DHRS3, DHX16, DHX29, DHX57, DIS3L, DLX4, DMAC2, DNAJB6, DNAJC17, DNAJC2, DNAJC27, DNAJC7, DNAJC8, DNAJC9, DNAL1, DNASE2, DNMT3A, DNMT3B, DNPEP, DNTTIP2, DOCK1, DPEP1, DPH3, DPP3, DPY19L4, DPY30, DPYSL2, DRC2, DRG1, DSC2, DSG2, DSN1, DSP, DSTN, DTD1, DTX3L, DUOXA2, DUSP14, DUSP6, DUT, DYNC1H1, DYNC1LI1, DYNC2LI1, DYNLT3, EAF2, EAPP, EBNA1BP2, ECH1, ECHDC1, EDC4, EDEM1, EED, EEF1E1, EEF2KMT, EFR3A, EFTUD2, EIF1AY, EIF2B2, EIF2B3, EIF2S1, EIF3C, EIF3J, EIF3L, EIF3M, EIF4A2, EIF4A3, EIF4B, EIF4E2, EIF5A, EIF5B, EIF6, ELAC2, ELL2, ELMO3, ELOC, ELOVL1, ELOVL5, ELP1, EMC1, EMC6, ENOPH1, ENPP4, ENY2, EPCAM, EPHX2, EPS15, EPS15L1, ERAP2, ERBB3, ERCC5, ERCC6L, ERCC8, ERGIC1, ERGIC2, ERGIC3, ERH, ERI1, ERI3, ERP29, ESD, ESPL1, ESRP1, ETFA, ETFDH, ETNPPL, EXO5, EXOSC7, EXOSC8, EZH1, EZH2, EZR, F13A1, F2RL1, FABP3, FADS3, FAM117B, FAM151A, FAM162A, FAM204A, FAM20B, FAM234A, FAM234B, FAM3A, FANCC, FANCD2, FANCI, FARS2, FBH1, FBLIM1, FBLN2, FBXO3, FBXO5, FBXO6, FBXW9, FCHSD2, FDFT1, FECH, FERMT2, FETUB, FGR, FH, FHL2, FILIP1, FKBP15, FKBP1B, FKBP3, FKBP4, FLNA, FLRT3, FLT1, FLT3, FMNL3, FN1, FNBP1, FNBP1L, FOXR1, FPGT, FTO, FTSJ1, FTSJ3, FYB1, FZD6, GABARAPL1, GABPA, GALM, GALNT11, GALNT2, GALNT7, GARNL3, GARRE1, GART, GATA2, GATA3, GATB, GBE1, GBP4, GCA, GCAT, GCHFR, GCNT1, GET1, GGPS1, GINS2, GINS3, GJB3, GK, GLDC, GLMP, GLO1, GLRX, GM2A, GMPPA, GMPS, GNB2, GNB4, GNPDA1, GOT1, GPAA1, GPATCH11, GPATCH4, GPBP1, GPLD1, GPR137, GPR19, GPX2, GRAMD1A, GRAMD1C, GRHL1, GRHL2, GRK2, GRWD1, GSPT1, GSTM3, GSTP1, GTF2A1L, GTF2B, GTF2F2, GTF2I, GTF3C1, GTSF1, GUK1, H1-2, H1-3, H2AC6, H2AJ, H2AZ1, H2AZ2, H2BC11, HADHA, HAL, HAT1, HAUS3, HBP1, HCCS, HDAC1, HDAC2, HDAC8, HDDC3, HELB, HEMK1, HENMT1, HHIP, HIP1, HIVEP2, HK1, HKDC1, HLCS, HMG20A, HMGB1, HMGN3, HNRNPC, HNRNPH1, HOOK1, HOOK2, HPCAL1, HPRT1, HPS1, HPS4, HSD17B11, HSD17B12, HSD17B4, HSD17B8, HSP90AB1, HSPA4, HSPA5, HYLS1, IAH1, IARS2, ICAM1, ID2, IDH2, IDH3G, IFI35, IFITM3, IFNAR1, IFNGR1, IFT172, IFT20, IFT22, IGF2BP3, IL13RA1, IL18, IL2RB, IL2RG, IL6R, IL6ST, ILF2, ILF3, ILK, IMP3, IMPACT, IMPDH2, INA, INTS10, INTS12, IQCB1, IQGAP1, IQGAP2, IQGAP3, IRF1, IRF6, ISYNA1, ITCH, ITGAE, ITGAV, ITGB1, ITPA, ITPKC, ITPRID2, ITSN1, JAK1, JCAD, JDP2, JMJD6, JMY, JUP, KBTBD6, KCNH6, KCTD11, KDM1A, KDM2B, KIAA0586, KIAA1143, KIF22, KIF2C, KIT, KITLG, KLC4, KLF6, KLHL28, KLHL8, KLK5, KLK6, KLRC1, KPNA6, KRT18, KRT19, KRT7, KRT8, KYAT1, KYAT3, L2HGDH, LACTB, LAMP2, LAMTOR4, LANCL1, LAPTM4A, LARP7, LATS2, LBR, LCMT2, LDHA, LDHB, LEPROT, LGALS1, LGALS3BP, LGALS4, LGALS8, LGMN, LIMA1, LITAF, LIX1, LMAN2, LMBRD1, LMNB2, LONP2, LPCAT3, LPL, LRBA, LRP10, LRP2, LRPAP1, LRRC42, LRRC57, LRRC8E, LSM1, LSM3, LSM7, LUC7L3, LY6E, LYAR, LYRM9, MAB21L3, MACROH2A1, MAD2L2, MAGEF1, MAGOH, MANBA, MAP1LC3B, MAPK6, MAPK9, MAPRE2, MARCHF6, MARK3, MARVELD2, MAST2, MAT2B, MBIP, MBTPS2, MCAT, MCCC1, MCEE, MCL1, MCM5, MCM7, MCOLN2, MCRIP1, MEA1, MECR, MED23, MED31, MEP1B, METAP2, METTL13, MFAP1, MFAP3, MFSD11, MFSD2A, MGAT4A, MIB2, MICAL1, MICALL2, MICOS13, MIER1, MINDY1, MIS12, MIS18BP1, MIX23, MKRN1, MLH1, MLH3, MLLT3, MLX, MOB1A, MOB1B, MOSPD1, MOV10, MPC1, MPHOSPH6, MPI, MPZL1, MPZL2, MRFAP1, MRGPRX2, MRPL1, MRPL15, MRPL16, MRPL18, MRPL27, MRPL30, MRPL49, MRPL51, MRPL53, MRPS14, MRPS23, MRPS31, MRTO4, MS4A8, MSANTD4, MSMO1, MSTO1, MT-ND1, MT-ND5, MT-ND6, MTF1, MTF2, MTHFD2, MTMR11, MTMR12, MTSS1, MVP, MYADM, MYH9, MYL6, MYL6B, MYO1B, MYOF, NAALAD2, NACA, NADSYN1, NAGA, NAGK, NAMPT, NANOG, NANP, NANS, NBAS, NCAPG2, NCBP2, NCLN, NDC80, NDE1, NDFIP2, NDRG1, NDRG3, NDUFA5, NDUFAF2, NDUFB10, NDUFS1, NDUFV1, NDUFV2, NECTIN2, NEDD4L, NEDD8, NEFL, NELFE, NFAT5, NFKBIB, NFKBID, NFYA, NGDN, NHP2, NIPA2, NIPSNAP1, NIT1, NKAPL, NME1, NME3, NOCT, NOL10, NOL11, NOLC1, NOP10, NOP16, NOP56, NPAT, NPM1, NR1H2, NR2C1, NR4A1, NRAS, NRBP2, NREP, NSA2, NTMT1, NUCKS1, NUDT12, NUDT3, NUFIP1, NUGGC, NUP54, NUP88, NUPR1, NXF1, NXPE3, OAT, OCLN, ODR4, OGFOD1, OGG1, OMA1, OPLAH, ORC5, ORC6, ORMDL2, OS9, OSBPL1A, OSBPL2, OSTC, OSTM1, P2RX4, P4HA2, PAAF1, PABPC1, PABPC4, PABPN1, PACSIN2, PAICS, PAIP2, PAK1IP1, PAM16, PAN2, PANK3, PAPOLG, PARN, PATJ, PCBP2, PCCB, PCDH10, PCGF1, PCK2, PCMT1, PCMTD1, PCNA, PCP4L1, PCYOX1, PCYT2, PDCD5, PDGFRA, PDHA1, PDHX, PDIA4, PDLIM1, PDLIM4, PDLIM7, PDRG1, PDXDC1, PEBP1, PECAM1, PERP, PEX11B, PFDN2, PFKL, PGM1, PGRMC2, PHF12, PHF5A, PHF8, PHGDH, PHLDB2, PHLPP2, PI4KA, PIGL, PIGO, PIGS, PIGU, PIGV, PIGZ, PIK3C3, PIN1, PITX2, PJA2, PKIA, PKP4, PLAU, PLD2, PLD3, PLEKHB2, PLEKHF2, PLEKHG4, PLIN2, PLIN3, PLK3, PLLP, PLP2, PLPBP, PLPP5, PLS1, PLS3, PMP22, PMPCB, PNO1, PNP, PNPLA6, PNRC2, POFUT3, POGLUT2, POLB, POLDIP3, POLE4, POLR1C, POLR1G, POLR2A, POLR2E, POLR2F, POLR2G, POLR2J, POLR2K, POLR3F, POLR3G, POLR3K, PON2, POP1, POP4, PPA1, PPAN-P2RY11, PPARGC1A, PPAT, PPCDC, PPIG, PPIH, PPM1G, PPP1CC, PPP1R14A, PPP1R16B, PPP2R3C, PPP5C, PPP6C, PPT1, PRDX1, PRDX2, PRDX5, PRDX6, PRKAB1, PRKCG, PRKCZ, PRKRIP1, PRMT1, PROS1, PRPF40A, PRPS1, PRRG4, PRSS23, PRSS8, PRUNE2, PRXL2A, PSAP, PSEN1, PSMA1, PSMA3, PSMA6, PSMB1, PSMB2, PSMB6, PSMC5, PSMD1, PSMD12, PSMD6, PSMD7, PSMD9, PSME2, PSME4, PSMG3, PSPC1, PSRC1, PTDSS1, PTER, PTGES, PTGES3, PTGR1, PTGS2, PTPN12, PTPN13, PTPN3, PTPN9, PTPRK, PTPRM, PTRH2, PTTG1, PTTG1IP, PUDP, PUF60, PUM3, PWP1, PWWP2A, PYCR2, QPCT, QPCTL, QSER1, R3HDM1, R3HDM2, RAB11FIP4, RAB15, RAB25, RAB2A, RAB3IP, RABAC1, RABGEF1, RABGGTB, RAD18, RAI14, RALB, RANGRF, RARB, RBBP6, RBBP9, RBM14, RBM25, RBM28, RBM34, RBM4, RBM42, RBM8A, RBMX2, RCAN3, RCC1L, RCN2, RDH12, RECQL, RELL1, REXO2, RFC1, RFC3, RFX7, RHBDD2, RHEBL1, RICTOR, RIDA, RIMKLB, RIMS2, RIOK3, RLIM, RNF128, RNF135, RNF145, RNF168, RNF181, RNF212B, RNF213, RNF216, RNF25, RNF26, RNFT1, RNH1, RNPC3, RP9, RPA1, RPA2, RPE, RPF2, RPL26, RPL26L1, RPP30, RPRD1A, RPS19, RPS20, RPS23, RPS24, RPS4Y1, RPS6KB2, RPS6KC1, RPS9, RPUSD3, RRAD, RRAS, RRM1, RRM2, RRP1, RRP1B, RRP8, RSF1, RSL1D1, RSL24D1, RSPH1, RSRC2, RSRP1, RSU1, RTEL1, RTF1, RTF2, RUFY3, RUSF1, RUVBL2, S100A10, S100A14, S100A16, S100A2, S100A5, S1PR1, SAFB2, SAMD4A, SAMHD1, SAMM50, SAP18, SAR1A, SARAF, SARNP, SART1, SBF2, SBNO1, SCAMP2, SCAMP3, SCAND1, SCD, SCEL, SCGN, SCLY, SCNM1, SCP2, SCPEP1, SCYL2, SDAD1, SDC2, SDCCAG8, SDHA, SDR9C7, SDS, SEC11A, SEC24C, SEC31A, SEC61A1, SEC61B, SEH1L, SEL1L, SELENOI, SELENOK, SELL, SENP6, SEPHS2, SERAC1, SERF1A, SERGEF, SERINC5, SERPINA5, SERTAD3, SETD1A, SETDB2, SF3B5, SF3B6, SFN, SFPQ, SGK1, SGMS1, SH3BGRL, SH3BP4, SH3GL1, SH3KBP1, SH3RF2, SH3YL1, SHARPIN, SHISA5, SHKBP1, SHMT2, SHOC2, SIGIRR, SINHCAF, SIRAL1, SIRAL2, SKA3, SKAP2, SKP1, SKP2, SLC12A4, SLC12A8, SLC16A7, SLC19A2, SLC1A1, SLC1A5, SLC25A13, SLC25A20, SLC25A30, SLC25A5, SLC25A6, SLC26A11, SLC26A6, SLC28A2, SLC28A3, SLC29A1, SLC2A5, SLC30A2, SLC30A9, SLC31A2, SLC33A1, SLC34A2, SLC35A2, SLC35F5, SLC35G1, SLC37A3, SLC38A2, SLC39A10, SLC39A14, SLC39A2, SLC39A6, SLC3A2, SLC44A2, SLC5A11, SLC5A6, SLC66A3, SLC6A20, SLC71A1, SLC71A2, SLC7A4, SLC7A6, SLC7A6OS, SLC7A7, SLC7A8, SLC9D1, SLCO2B1, SLMAP, SMAP2, SMARCA5, SMG6, SMIM14, SMNDC1, SMPD1, SMPDL3A, SMS, SNAP23, SNAPIN, SND1, SNRNP25, SNRNP40, SNRPB, SNRPB2, SNRPC, SNRPD1, SNRPD2, SNRPD3, SNRPF, SNRPG, SNU13, SNX17, SNX3, SNX6, SOX2, SPARC, SPART, SPCS3, SPDL1, SPDYC, SPINT2, SPOPL, SPRTN, SPTSSA, SRD5A3, SREBF1, SREK1IP1, SRFBP1, SRP14, SRP19, SRP68, SRPX, SRSF4, SSB, SSU72, ST14, ST6GAL1, ST6GALNAC2, ST7L, STAC3, STAG1, STAT3, STAT5B, STEAP3, STK31, STK38, STN1, STOM, STX12, STX7, STXBP2, SUB1, SUCLG1, SUCLG2, SUOX, SUPT20H, SUPT4H1, SUSD2, SUZ12, SYCP2, SYCP3, SYNE1, SYNJ2BP, SYPL1, TADA3, TAF13, TAF1B, TAF3, TAGLN2, TALDO1, TAOK3, TAPBP, TARS1, TATDN3, TBC1D4, TBK1, TBPL1, TCAF1, TCAF2, TCEAL8, TCL1B, TDG, TDRD1, TEAD4, TENT2, TERB1, TEX12, TEX15, TEX9, TFB2M, TFDP2, TFEB, TFRC, TGFBI, TGFBR2, THAP11, TIGD7, TIMM10B, TIMM22, TIMM23, TIPARP, TIPRL, TJP3, TKTL1, TKTL2, TLE3, TLN2, TM2D1, TM4SF1, TM9SF2, TMCC3, TMCO1, TMED10, TMEM106A, TMEM106C, TMEM108, TMEM144, TMEM14C, TMEM185B, TMEM256, TMEM37, TMEM45B, TMEM50A, TMEM62, TMEM79, TMEM86A, TMLHE, TMSB4X, TNFAIP8, TNFRSF21, TNIP1, TNS3, TOM1, TOMM22, TOMM5, TOR1AIP1, TP53BP2, TPD52, TPM4, TPST1, TPX2, TRAF7, TRAIP, TRAPPC4, TRAPPC6A, TRAPPC9, TRIM28, TRIM39-RPP21, TRIM46, TRIOBP, TRIP11, TRIP12, TRIP13, TRIT1, TRMT10C, TRMT112, TRMT13, TRMT1L, TROAP, TRPV5, TSN, TSNAX, TSPAN13, TSPAN15, TSPAN31, TSTD1, TTC1, TTC14, TTC21B, TTF1, TTF2, TTYH2, TUBA1A, TUBB, TUBGCP2, TUT7, TWSG1, TXNDC16, TXNDC9, TXNL1, TYRP1, U2AF1, U2SURP, UBA52, UBAC2, UBASH3B, UBC, UBE2B, UBE2C, UBE2D1, UBE2K, UBE2O, UBE3B, UBR1, UBXN4, UCHL5, UCK2, UQCC4, UROD, USO1, USP10, USP11, USP21, USP4, USP43, USP5, USP7, UTP3, UTP4, UTP6, VAMP8, VAT1, VCL, VCPKMT, VDAC1, VDAC2, VEZF1, VGLL1, VKORC1, VMA21, VMP1, VPS25, VPS26A, VPS33B, VPS35L, VPS36, VPS52, VPS53, VRK1, VRK3, VTA1, WAPL, WARS1, WDHD1, WDR1, WDR12, WDR74, WDR76, WDSUB1, WIPF1, WIPI2, WNK4, WRAP53, XBP1, XPNPEP1, XPNPEP2, XPO4, XPOT, YAE1, YBX1, YBX2, YPEL2, YPEL5, ZAP70, ZBTB1, ZBTB17, ZBTB44, ZBTB48, ZC3H15, ZC3H8, ZC3HC1, ZCCHC12, ZCCHC3, ZCCHC4, ZDHHC23, ZFAND1, ZFAND2B, ZFR, ZMAT5, ZMYM3, ZMYND19, ZNF112, ZNF114, ZNF146, ZNF175, ZNF200, ZNF215, ZNF235, ZNF394, ZNF410, ZNF432, ZNF496, ZNF502, ZNF507, ZNF568, ZNF609, ZNF613, ZNF622, ZNF655, ZNF845, ZNHIT1, ZNHIT6, ZNRD2, ZSCAN4, ZSWIM7, ZZZ3

Column: 12864_2016_2393_MOESM3_ESM.xlsx-Male_in_vivo_vs_serum-free-Gene_symbol
Genes (277): A2M, ABCA1, ABCB1, ABCB6, ABHD4, ACAT2, ACBD5, ACOT7, ACSL4, ADAM19, AHNAK, ALDH6A1, AP2A2, AQP11, ARHGAP15, ASZ1, ATOSB, ATP2C1, ATP5MC1, ATP5ME, ATP9B, BAK1, BANF1, BCOR, BECN1, BRAP, BSCL2, BTG4, C1orf216, CALCOCO1, CARNS1, CASP3, CCND2, CD38, CDC25A, CDK2AP2, CETN2, CIAO2B, CMTR2, COG3, CORO2A, CPSF3, CYB5B, CYP17A1, CYSTM1, DBI, DDIT4, DDX1, DDX4, DDX5, DHCR24, DPY19L4, DPYSL3, DUS1L, EIF1AX, EIF2AK1, EIF2B1, EIF4A2, ELOC, ELP1, EPS15L1, ETFDH, FABP3, FABP5, FADS1, FAM53C, FASN, FBXO3, FBXW9, FDFT1, FDPS, FITM2, FKBP15, FMNL2, FMR1NB, GADD45G, GALNT11, GARNL3, GFPT2, GGT5, GMPPB, GNPNAT1, GPX2, GRHL2, GTSF1, H2AC14, HEATR1, HMGCR, HMGCS1, HPRT1, HPS3, HSP90B1, HSPA1A, HSPA5, HSPB1, IDI1, IFNAR1, IFT122, IL18, IMPACT, IRF1, ITGA5, ITSN2, JAKMIP2, KDM3A, KIF15, KIT, KLF10, KLHL24, KLHL28, KLK5, KLK6, KPNA3, LAMA1, LGALS4, LGMN, LIMCH1, LPCAT3, LRATD2, LRPAP1, LSR, MAEL, MAF1, MAL2, MANBA, MANF, MAPRE2, MARCKS, MCCC1, MCFD2, MDM2, MORF4L2, MOV10, MRGPRX2, MRPL11, MSMO1, MT-ND1, MTHFD1L, MTHFD2, MTMR14, MYL6B, MYOM1, NDRG3, NID2, NIN, NKAPL, NOL4L, NR3C2, NSDHL, OOEP, ORC5, OSBPL11, OSBPL1A, OSGEPL1, PABPC4, PARK7, PARP1, PAWR, PCGF5, PCK2, PCP4L1, PCTP, PDGFRA, PDIA4, PDXK, PDZD11, PEX11B, PGAP6, PGM1, PGRMC1, PHF21A, PHGDH, PIGB, PIM2, PIWIL2, PLAAT1, PLCD1, PLK4, POLR2K, PRDX1, PSAP, PSAT1, PSPC1, PSPH, PTGES, PTGS2, PTPRM, PTRHD1, PUS7, RAB3GAP1, RAD54L, RALA, RASA3, RB1CC1, RDH12, REXO2, RIDA, RIGI, RIT1, RNF17, RNF181, RNF4, RNFT1, RPP38, RPS20, RPS21, RPS4Y1, RTN4, S100A11, S100A2, S100A5, SAR1A, SAR1B, SCFD2, SCOC, SCYL2, SDCCAG8, SDF2, SEC61B, SEC61G, SESN1, SHISA5, SHMT2, SLC12A8, SLC1A1, SLC25A5, SLC28A2, SLC30A2, SMIM1, SNRPF, SNRPG, SNX7, SOD1, SPIC, SQLE, SRI, SRRT, SRSF5, STAT3, STK26, SUCO, SYCP2, TALDO1, TAOK2, TAP1, TBC1D4, TCEAL8, TEX12, TGIF1, TIMM10B, TM4SF1, TMEM14A, TMEM62, TOMM6, TOP3A, TP53RK, TPI1, TSPAN6, TSPYL1, TTC32, TTF2, UBE2N, UCHL3, UGCG, UHRF1, UPK1A, VPS35L, VRK3, WDR19, ZBTB1, ZCWPW1, ZDHHC13, ZMYM1, ZNF394, ZNF514, ZNF75D, ZNRD2

Column: 12864_2016_2393_MOESM3_ESM.xlsx-in_vivo_male_vs_female-Gene_symbol
Genes (187): A2M, ABHD10, ABHD4, ACOT9, ACSL4, ALAS2, ANKFY1, APEX2, APOL1, APOO, ARAF, ARFIP1, ARL5A, ARMC9, ARPC5, ASAP1, ATP11C, ATP5F1A, ATP6AP2, ATP6V1F, ATRX, AURKB, B3GNT2, BAMBI, BCAP31, BIRC6, BTK, BTRC, C1GALT1C1, CAB39L, CEP85, CETN2, CIAO1, CITED1, CLNS1A, COX17, CPNE2, CSTF2, DBI, DDX3Y, DYM, DYNLT3, EBP, EFCAB7, EIF1AX, EIF2B1, EIF2B4, EIF2S3, EPCAM, ETFRF1, FAM50A, FAM53C, FEN1, FEZ1, FKBP4, FMR1, FUNDC1, FUNDC2, GANAB, GCSH, GK, GLA, GLDC, GNL3L, GNPTAB, GPKOW, HAUS6, HDAC6, HEBP1, HMGB3, HNRNPH2, HSD11B1L, HSD17B10, HTATIP2, HTATSF1, IARS1, IDH3G, IFNGR1, IFT172, IL2RB, IMP4, IMPACT, JAKMIP2, KDM5C, KLHL40, LAMP2, LAP3, LAS1L, LGALS3BP, LPO, LSM7, MAGEH1, MAGT1, MAP1A, MAP7D3, MCFD2, MCM6, MEF2A, MGST3, MMGT1, MOB1B, MORF4L2, MSN, MYBPC2, MYLIP, MYO6, NDC1, NDUFA1, NDUFB11, NKAPL, NONO, NSDHL, NXT2, OGT, OSBPL11, PARP16, PDK3, PDZD11, PHKA1, PIM2, PLA2G12A, PLEKHA4, PLP2, PRDM1, PRDX4, PRMT5, PRMT7, PTCD3, RAB2A, RAB33B, RAB9A, RABGEF1, RARS1, RBBP9, RBM5, RENBP, RNF113A, RPS4X, RPS6KC1, RRAGB, RRBP1, SAT1, SEC61B, SELENOI, SF3B3, SH3BGRL, SLC25A5, SLC27A4, SLC6A8, SLF1, SMC1A, SPTAN1, SSR4, STAG2, STEEP1, SUSD2, TARS1, TCEAL8, TDP2, TEX11, TIMM8A, TIMP1, TMBIM1, TMCC3, TMEM14A, TMEM237, TMEM250, TNNI3, TRAPPC11, TRIAP1, TSPAN6, TTC5, TXNIP, TXNRD1, UBQLN2, UPF3B, USP5, UTY, VAMP8, VBP1, VMA21, WDR44, WDR45, WSB1, XBP1, YPEL5, ZAP70

Column: 12864_2016_2393_MOESM3_ESM.xlsx-serum_male_vs_female-Gene_symbol
Genes (32): ACTA1, ACTA2, ADAM19, BDH2, CCDC22, CMTR2, CT47B1, DDX3Y, DMD, EIF1AY, ELK1, ERCC6L, FLNA, GALC, GPR4, JAKMIP2, KLRC1, L1CAM, MBNL2, MTMR8, MYO10, PKIA, SH3BGRL, SPICE1, STK26, TCL1B, TEX11, UPRT, UTY, VMA21, ZNF165, ZNF235

Column: 12864_2016_2393_MOESM3_ESM.xlsx-serum-free_male_vs_female-Gene_symbol
Genes (42): AIFM1, AKAP6, ALDOC, ATP1B2, ATRX, CSTF2, DDX3Y, DONSON, FUNDC2, GNL3L, HNRNPH2, IKBKG, KIF13A, LGALS3BP, MAGEH1, MMP14, MPP1, MSN, NDFIP1, NDUFA1, NONO, NT5DC2, OBI1, OTUB2, PARP9, PHF8, PRICKLE3, PRPS1, RBBP7, RENBP, RNF128, SLC6A14, SPIN2A, TP53RK, TSPAN6, UBQLN2, URB1, UTY, VMA21, WNK3, YIF1B, ZNF214
